Paper: PMC8623349
Source: Rummagene, which extracts columns of genes from supplementary tables. Genes are given as human symbols even where the study used another organism, and not in the table's order.

Column: nutrients-13-03990.nxml--Gene_Name
Caption: with a fold change of at least two are tabulated in Table 3 and **Table 4**  The top 10 up-regulated or down-regulated genes by HT in endothelial cells at stimulated conditions (HT-IL1B/IL1B)SymbolIP6K2ZNF33BAPLNLTBRBM12BRGS16SRA1ZNF594DGAT2APOL6
Genes (11): APLN, CCL2, CXCL11, CXCL5, DGAT2, DNAJB9, FGF18, GAPDH, HERPUD1, HSPA5, LTB

Column: nutrients-13-03990.nxml--HT_CTR
Genes (9): CDH15, DNAJB9, FICD, H1-5, HERPUD1, HSPA5, NEUROG3, SDF2L1, WTAP

Column: nutrients-13-03990.nxml--Unnamed_4
Genes (10): APLN, APOL6, DGAT2, IP6K2, LTB, RBM12B, RGS16, SRA1, ZNF33B, ZNF594

Column: nutrients-13-03990.nxml--HT-IL1B_IL1B
Genes (10): ALPK1, DNAJB9, ERO1B, FDXACB1, HERPUD1, HSPA5, MAT2A, SLC10A7, SLC7A11, ZNF658
